Gene lists read by software from the paper's tables and supplementary files (Rummagene). Names were converted to human gene symbols, whatever the organism studied; row order is not kept.

Genes (56): ABCB1, ABCC1, ANGPT2, APC, AREG, BAX, BCL2, BCL2L11, CAV1, DAPK1, DHFR, DPYD, DUT, E2F1, EGFR, ERBB2, ERCC1, EREG, ESR1, EZH2, FAS, FPGS, GADD45A, GGH, GZMA, HDAC1, HPSE, IGF1R, ITGB3, LDHA, LRP5, MAPT, MGMT, MLH1, MTHFR, MUC2, PECAM1, PLA2G2A, PLAU, PTEN, PTGS2, REG4, RRM1, RRM2, RUNX3, SPARC, TGFA, THBS1, TOP1, TOP2A, TYMP, TYMS, UMPS, UPP1, VCAM1, VEGFA
Column: oncotarget-08-57574.nxml--Lymph-node_recurrences; oncotarget-08-57574.nxml--Unnamed_5; oncotarget-08-57574.nxml--Unnamed_10
Caption: between gene expression level and each recurrence site with the proportional hazard model (Table **2**)  Risk factors for recurrence at each siteGeneTOP2AERBB2GZMAGGHFASESR1LRP5VEGFAPTGS2EGFRVCAM1ABCC1PLA2G2AABCB1IGF1RPLAUFPGSMUC2BCL2REG4RUNX3TYMPPECAM1CAV1ANGPT2RRM1HPSEAPCMAPTDPYDDHFRBCL2L11MTHFRMLH1PTENTYMSHDAC1AREGEREGTOP1RRM2TGFASPARCERCC1DAPK1ITGB3LDHADUTGADD45AEZH2MGMTE2F1BAXTHBS1UPP1UMPS

Paper: PMC5593668
